Paper: PMC9502745
Source: Rummagene, which extracts columns of genes from supplementary tables. Genes are given as human symbols even where the study used another organism, and not in the table's order.

Column: micromachines-13-01545.nxml--Unnamed_0
Caption: The divergence of two different paths of two particles with very small initial distance (**Table 5**)  Initial coordinates of groups for the Lyapunov exponentG0G1G2G3G4G5G6G7G8
Genes (6): BAG6, C6orf47, CLIC1, GPANK1, MSH5, PRB3
